Paper: PMC9013652
Gene lists read by software from the paper's tables and supplementary files (Rummagene). Names were converted to human gene symbols, whatever the organism studied; row order is not kept.

Column: TCA-13-1199-s001.docx-0-AKT1
Caption: insertion and deletion mutations. The list of the 69 genes are shown in Table **S1**  Table S1  Click here for additional data file
Genes (8): ALK, BRCA1, ARAF, APC, ATM, BRAF, BRCA2, AR

Column: TCA-13-1199-s001.docx-0-CDH1
Caption: insertion and deletion mutations. The list of the 69 genes are shown in Table **S1**  Table S1  Click here for additional data file
Genes (7): CDK4, CDK1, DDR2, CTNNB1, CDKN2A, EGFR, CDK6

Column: TCA-13-1199-s001.docx-0-ESR1
Caption: insertion and deletion mutations. The list of the 69 genes are shown in Table **S1**  Table S1  Click here for additional data file
Genes (8): FGFR3, GNAQ, EZH2, FGFR2, GNA11, GNAS, HRAS, FGFR1

Column: TCA-13-1199-s001.docx-0-IDH2
Caption: insertion and deletion mutations. The list of the 69 genes are shown in Table **S1**  Table S1  Click here for additional data file
Genes (7): MDM2, JAK2, MAP2K1, MAP2K2, KIT, KRAS, JAK3

Column: TCA-13-1199-s001.docx-0-MLH1
Caption: insertion and deletion mutations. The list of the 69 genes are shown in Table **S1**  Table S1  Click here for additional data file
Genes (8): NPM1, NRAS, MYC, MSH6, NF1, MSH2, MTOR, MPL

Column: TCA-13-1199-s001.docx-0-NTRK2
Caption: insertion and deletion mutations. The list of the 69 genes are shown in Table **S1**  Table S1  Click here for additional data file
Genes (8): RAF1, PTEN, NTRK3, PTPN11, PIK3CA, PMS2, PDGFRA, PTCH1

Column: TCA-13-1199-s001.docx-0-RET
Caption: insertion and deletion mutations. The list of the 69 genes are shown in Table **S1**  Table S1  Click here for additional data file
Genes (8): STK11, SMARCB1, TSC2, TSC1, TP53, SMO, TERT, ROS1

Column: TCA-13-1199-s001.docx-0-CCND1
Caption: insertion and deletion mutations. The list of the 69 genes are shown in Table **S1**  Table S1  Click here for additional data file
Genes (5): ERCC2, RB1, NTRK1, MET, IDH1
